Source: Rummagene, which extracts columns of genes from supplementary tables. Genes are given as human symbols even where the study used another organism, and not in the table's order.

Genes (15): ABCG2 AR ATP1A1 CASP3 CCN2 IL1B IL6 LGALS3 NOS2 PCK1 PPARGC1A SIRT1 STAT3 TNF VEGFA
Column: CRP2024-3373410.nxml-Table_1-Symbol

Paper: PMC11303059
